Source: Rummagene, which extracts columns of genes from supplementary tables. Genes are given as human symbols even where the study used another organism, and not in the table's order.

Genes (1812): TRAF3IP2, MDK, TCF15, MYH11, TNNI3, PTN, H4C14, IL27, ATP6V0A2, RUNX2, DHCR7, LGMN, CD47, USP20, CCL5, ZGLP1, RNASE3, APOA2, HNRNPU, KDM4A, KPNA4, H4C8, ALOX5, MAP4K4, PTPN2, OSCP1, VPS51, RELN, IL1RN, PPM1D, EHMT1, ADAM9, P2RY12, SERPINF2, IRF2BP2, HDAC5, MYOCD, PRMT3, PLTP, ABCG1, SELE, C1QTNF12, TLR1, TLR9, TMSB10, FZD5, CTSK, ERCC5, NFE2L2, TIMELESS, CYP19A1, CCL4L2, SSTR2, MAPK14, ANXA1, H4C3, FOXM1, SAA2, TRIM14, DPP8, CYP26B1, ADCY8, SLC16A8, NOS3, MAML1, LYST, TBXA2R, ILK, RHOA, BMP2, TMED7, LIPA, JUP, ANGPTL8, MEF2C, TRAF4, PAH, GAST, SLC35A1, NOX5, SOCS1, RABEPK, H4C11, KMT2A, TIPE2, NFIA, MARK2, PNO1, PSMC5, SESN2, PRDX1, SPARC, THBD, DMRT1, IGF2R, FCGR3B, ADA, ABCG8, RASA1, SENP2, GHSR, PDE4A, SMS, ATG5, LPAR2, IL11, ZNF148, APOL6, CD36, PITX2, TPT1, CARD9, TRAF2, REN, KHDRBS1, IL17D, TRPC1, BEST1, MRC1, TGFB1, PTBP1, WNK1, CD44, PALLD, PDGFB, ELN, VEGFD, MAGEC3, KLF4, CAP1, NAAA, IRF6, ENPP7, MCF2L, MPEG1, OCLN, DEFB103A, GFM1, FCGR3A, FOLR2, TDRD9, MAPK1, JUNB, PPIA, CTSD, NR4A1, SLC2A6, TRPC6, DYNLL1, WRN, NOS2, BAX, GUCY1A1, ST6GAL1, CD28, EREG, NANOS2, MZB1, P2RX2, NGFR, ADRA1A, CLCF1, CD70, GATD3, ORMDL3, DDR1, PDCD6IP, ZHX2, CYP27A1, DCLK3, HIF1A, HSPD1, EPAS1, CYLD, CXCR4, PDIA2, PAEP, SMOX, TP53, DSC1, G3BP1, GJA4, LIPC, KMT2E, ADD1, CD163, ADTRP, DNASE1, RXRA, IL7, EPHX2, RAMP1, VLDLR, TDO2, POLDIP2, PPBP, SLC2A4RG, FTO, ABCG2, MMP17, TFAM, CCAR2, COX8A, NR0B1, APOA5, MAZ, DLEC1, CX3CR1, IRF2, CBS, ANGPTL4, EFNB1, SERPINE1, CES3, AIMP2, PSAT1, FUT7, VWF, SEMA7A, SNTB2, CA2, PIP, TADA1, FBXO8, DDR2, KLRC4-KLRK1, FOXO3, CLOCK, SUMO1, CCR8, MGP, POT1, NR3C1, CLEC6A, SLC2A1, CIDEC, BHLHE22, CNTN3, ADIPOR1, IL23R, PIN1, APPL1, KLRG1, PYCARD, SLC26A4, TLR4, HSPB2, LIPG, CDKN2B, SOX6, ALCAM, HAT1, LANCL1, CAPN10, TICAM2, PLA2G6, SCD, SPG7, SIGIRR, H4C12, TNFSF9, RCAN1, DEFB4B, NFE2, TXNIP, PRKAA2, CARHSP1, EPHB2, TPM2, PDZK1, FLT4, CORT, GLRX, GCK, SERPINF1, GRAP2, CXCL12, HNF4A, LRP2, RIPK3, MLKL, ACE2, NME1-NME2, RBMS3, GOSR2, PITX3, IL32, CTNND1, COMP, PAOX, RFC2, ZC3HC1, TGM2, IRAK4, TRPV5, SIRT3, MMP2, FGF13, CREB3L3, IGF2, TLR3, NPY, SLC16A3, RENBP, HMOX1, NRIP1, LDHA, LDLR, SLC39A1, GTF2H1, HHIPL1, NR2F2, SGPL1, LCOR, SCARA5, EPHA2, ICOS, COX5A, MDM2, SFRP4, PLEKHO1, ADAMTS3, FYN, APEX1, KCNMB1, CHRM3, CD5L, GPBAR1, PHOX2B, GLP1R, INTU, PTX3, PON3, NES, PTGIS, SHC1, ALOX12, CCL7, PGPEP1, DPP4, PCDH8, NANOS3, OSBPL1A, PSMD7, ST14, SOD3, ESR1, PRRX1, ECSCR, MLC1, SIRPA, ACER2, ADGRA2, IL13, BRS3, ERG, SHBG, MAP3K5, PPARG, COPE, SIRT7, RNF213, HAL, NR1I2, SQSTM1, FADS1, PDK1, MYH15, C1QTNF1, GCH1, ADAM15, DCTN6, HMGA1, ETS1, MTHFR, RGS5, ANKS1B, PAPPA, HLA-C, TRIM28, MFRP, GSTK1, ARSL, DEFB4A, ARTN, CASR, ATG7, SFTPA1, FOXP1, CYP2B6, MAP2K1, CRMP1, PTGER3, IRF8, PDGFD, MT-CO2, SERPINA12, PDGFRB, PRNP, RORA, SH2B3, KLF14, CREB1, SFTPD, TNFRSF9, HDC, TLR8, CFH, CYP3A4, CACNA2D4, GPX4, GPR162, PALD1, IL20, NIF3L1, EBI3, HDAC3, KDR, GPR39, GSTM1, FGF12, PAQR7, TFPI, NINJ2, SOX18, CCL1, HMBOX1, PEMT, C1QTNF5, IRF1, CXCL9, RNASE1, APCS, COPS5, CYBB, ABCC6, ABCA4, SCAP, TET3, H4C13, ABCC1, TNFSF13B, NPEPPS, RASL11B, MPZL2, SELP, PON1, BGLAP, SLAMF7, FADS2, SMPD1, RELA, SAMD9, SFTPA2, PROC, IGSF1, NOX1, PLA2G2A, AHSA1, WWTR1, TET2, H6PD, CYP1A2, TNFSF14, BIRC3, LRP1, ADIPOR2, FUT8, CCL22, SMAD1, CCDC80, CYP3A5, LAG3, HLA-A, PTGDS, CP, MOCOS, MERTK, NPC1L1, SMN1, XDH, IL37, ROS1, CCL8, BATF3, PLA2G1B, VAV1, PLA2G7, STAT1, SMAD7, MEF2A, NOS1AP, CTBS, TIE1, TLR6, CCL18, ACTA2, MICA, PTGIR, CCL4L1, F12, C1QBP, HDAC1, IL33, HBP1, PHACTR1, TES, ACAN, SP1, GATA2, MT-CO1, MS4A1, MUC16, PRKAA1, CTNNB1, KLK1, NOTCH2, INS, CRYGD, AMOT, SLC12A3, AGTR1, NR1I3, FGFR4, TAGLN, FGB, TNC, MC1R, UMOD, CCL19, FURIN, SNAI2, H4C1, ABR, DYM, NNT, CH25H, LMOD1, TNFRSF11B, YBX1, MCL1, ADH5, CTH, OPRK1, LUM, FCGR2A, RPS6KA1, EPRS1, TOLLIP, FRS2, LRP2BP, VNN1, SMARCAL1, COL18A1, CD99, YAP1, CD59, MBTPS1, IGFBP1, CAMKK2, BTLA, ZNRD2, MCAM, CCL25, RASGRF1, ARSB, ACKR3, SDC4, ROCK1, CPOX, DCN, MIA3, FGG, PVR, MYD88, KLF2, MAPK9, ZNF318, IGFBP7, NRP1, CAPG, ATP7A, RETNLB, HPX, DAB2, PTHLH, GNB3, CDKN1C, PGF, AOC3, SFRP5, CEACAM1, GHRL, CXCL1, AHSG, ARCN1, GPR119, APC, NECTIN1, SMAD2, PCOLCE2, ADAM8, LIPE, FABP5, CTSC, MFN2, GCKR, CANX, OGN, ALPL, CSF1, S1PR1, MAP3K7, APOC3, CSF1R, TGFB1I1, KAT5, STC2, ACLY, MAK16, TM6SF2, WNT5A, TXN, FOS, IL2, ITGAD, P2RY1, ADAM12, KMT2B, ITPR1, HBEGF, SPHK1, UNC5B, IL4, SPON2, LRP6, MAGI1, AAAS, FHL2, ELMO1, SASH1, HFE, LTB4R, PTGS1, EBF1, NR6A1, TRIB3, CASP3, MIF, IL38, RARA, CD14, CYBA, ZC4H2, CES1, CCL17, SOD2, ABHD2, HSPB3, CARD8, NPPA, NAA10, PDIK1L, NOP2, DLD, HSH2D, CDSN, GYPC, RYR3, ADAMTS7, TESC, CSF3, ERCC2, NUP62, ITGAE, PCSK1, ALOX15, PINK1, LAIR1, LBR, TLR5, NSUN5, UCP1, LOC102724197, MICU1, KRT20, SLC33A1, PLA2G12A, NRF1, P2RY2, LILRB1, PLG, CLCN2, PSMB8, TAC1, MINDY4, SLC17A4, MAPK3, AHR, ROR2, ERCC4, HSPA1A, IL1B, RETN, PTEN, LOX, ZNF263, PARP1, ADM2, ACCS, CDK2, KDM6B, B2M, CLU, KISS1, TMEM18, GOLGB1, COL1A2, BRCA1, CXCR6, LTA, HSPA2, STAT4, SLCO6A1, ARHGEF5, PON2, SERPINB9, ECE1, PIK3CA, DHX40, S100A9, MPV17, PLA2G4A, NRG1, CNP, SMPD2, ID1, SEMA3E, KL, LPAR4, PSMD9, ZEB1, CX3CL1, PIK3CD, NBL1, CLEC9A, MRTFA, TRAM1, PDGFC, SIGLEC1, GSTM2, HAS3, YWHAZ, MFAP1, MARCHF10, CAPN1, H4C4, SLC25A20, WDR20, SKP2, RFX5, AGXT2, P2RX1, EVPL, KCTD15, LGALS3BP, IDO1, CXCR3, CNN2, PTPN11, JUND, EGR1, STS, ACP5, KLF15, PRDX4, FGFR1, ESAM, CD69, HRH1, FPR2, ADRB3, PCSK6, HSPB1, SLC5A10, NANS, TYROBP, ISG20, TBXAS1, AIMP1, FCGR2B, PTPA, FMO3, ELAVL2, FGA, BDKRB2, CYP27B1, MTSS1, AHCY, FST, GPT, EBNA1BP2, LTB, NGB, DCTN4, RARB, MMP3, KLRK1, TP63, ANXA5, UTS2, PIK3R3, DAPK2, ABCG5, GCA, ASS1, HOXA1, BECN1, ADAM10, CTSS, VTN, CCL11, MSTN, GCG, GPR55, CDKN1A, MOK, ACE, PDK4, AZGP1, WNT3A, EDNRA, CTPS1, F13A1, HCAR3, ADCY9, BLM, KPNA3, PTK2B, IDH2, JAK2, HABP2, SAMSN1, TM7SF2, KIF6, POMC, NCOR1, ITGA7, C1QTNF6, CCND1, JUN, MFGE8, ARHGEF28, KDM5D, NLRP3, HES1, RGS3, ACSS2, DDAH1, SLC8A1, PREP, HMGA2, CHMP2B, CR1, MT1F, ITGAV, STK11, SLC9A1, OLR1, RMC1, SPEG, ESR2, SLC5A2, CSF2RB, CTF1, CSGALNACT2, MARK4, ADCYAP1, BAMBI, NOX4, PNPLA3, NR4A3, TNFRSF6B, PGC, DUSP5, CD81, EGFL7, ANGPTL3, CTSG, TRPA1, MMP11, MMRN1, GOT2, MYLK, PTGES, CYGB, NPPC, SGSM3, CEBPB, DBN1, TBPL2, FA2H, PLIN2, CMA1, PLAT, RGCC, DNMT1, PODXL, SAMD1, MMP13, IGF1R, FBRS, BMP4, CCL23, HSPB8, SOAT2, NBN, TIPE1, SORBS3, IVD, MLXIPL, FABP2, OGA, STAT3, OGG1, IL18, HSF1, TNFRSF4, ATG16L1, SNX19, PHF14, ID3, BIK, ESM1, CLEC4D, NR4A2, KCNJ11, MUC1, TNFSF12, MED1, ATOX1, LPCAT3, IRGM, CTCF, ANGPTL2, PPP1R3B, MT-CYB, GSTA4, HSPA1B, HAVCR1, FLT1, LILRB4, PNPLA2, CELA2A, TXNRD1, PPARGC1A, SPI1, PPP1R1A, PRKCB, NOTCH1, CREB3, H4C15, ADCY10, ADAMTS4, COLEC12, HSPG2, CD27, RFX1, SOST, ENPP1, CTSB, ARHGEF26, NFKB2, IFNA1, GTF3A, CD40LG, PTPRF, NEDD4, POU2F1, RAG2, ZMPSTE24, LPP, THBS4, CLEC7A, KRIT1, ZFP36, TSPAN31, SLC67A1, VAMP8, XPR1, ALKBH1, PSTPIP2, ITGB2, PIK3CG, AS3MT, MYC, ZNF202, ANGPT1, JCAD, C1QTNF9, SLC17A5, PLIN5, TREM1, GCLM, SLC3A2, PLAG1, TRPC5, VAV2, AZU1, ALOX15B, ACOT7, IL17A, KALRN, SYK, TCF7L2, IL9, VAV3, IGFBP5, POSTN, UFM1, TRAF1, CYP4F2, ITGB4, IFNA13, GFER, PSMA6, HGS, MYDGF, GPI, AGER, SPHK2, CYP2C19, C1QL3, SNAI1, MAOA, LECT2, LAD1, ALB, HPSE, ADAM17, FOSB, RLN2, MMP9, SRSF2, AIF1, CD46, FOXA3, SGCB, HS3ST1, CXCL14, HSP90B1, MBL2, RARRES2, TNFSF12-TNFSF13, DENR, ACKR1, F3, TPH1, AR, INPP5D, CRY1, CDKN1B, ATG13, FGF21, KCNE2, SYT1, IL10, PRAP1, XIAP, SERPIND1, COL4A1, C1D, IKBKB, NEU1, MMP8, MALT1, KISS1R, FOXO4, SIGLEC9, HAS2, BMS1, DNER, PDLIM5, OSGIN1, S100A8, SELPLG, ARMH1, ATOH1, OSBP, NPPB, MAS1, NFKBIA, GATA4, CD40, CHST3, ITGA2B, HSPA14, CDKN2A, PADI4, ITPR3, CASZ1, GAL3ST1, P2RY13, LPAR1, MTAP, SPRY1, AKR1B1, PTH, MMP14, SLC7A5, GDF11, SORT1, RCE1, TSLP, SGMS2, PIK3R5, TXNRD2, PRDM1, MTOR, MTTP, NPHS2, TMEM98, CEBPA, GABPA, SMCP, OSMR, F11, FSTL3, S100A7, VIP, NQO1, TUFM, NME2, CHRNA4, PTGS2, BPIFB4, PTOV1, ABCA1, VDR, NOXA1, TFRC, SSTR4, NAMPT, ANGPT2, MMP12, DDAH2, FOXO1, DECR1, GH1, ROCK2, MMP10, AURKA, ARID5B, SEMA4D, RNF19A, NKX2-5, COPB2, TSC1, ENTPD1, EARS2, C3, MCM3, CLDN7, HSPA4, SOX9, VCAM1, MTRR, SEMA6A, RIPK2, GPR42, TRPM6, CYP26A1, NDUFS6, CYP2E1, BMP7, A2M, CHGA, NCEH1, SPX, SELENOS, SUCLA2, P2RX6, SLC6A8, RAC1, PPARA, PMPCA, TSPO, APRT, AGRP, CIT, PROCR, IL15, DCBLD2, NECTIN2, ARHGEF1, P4HB, SERPINA3, IFNG, PCNA, LBP, NR5A2, VIM, NNMT, CASP1, FETUB, XBP1, CMKLR1, STAR, ELANE, CISD1, SGMS1, ACTB, STK25, CCL3, SOD1, MYH9, PNP, ITGAM, OSCAR, H4C2, RCN2, ELK1, KLK3, INPP5K, HMGCR, HP, F10, SERPINA1, CDH5, CEL, NR0B2, IL23A, LCAT, TNFRSF13C, PADI1, PSME3, IL6R, DPP9, SLC11A2, MAGEE2, TIMP3, COMT, SLC22A1, SREBF1, TRPC3, KNG1, RHBDF2, TNF, TRPV1, TPI1, PLXNA2, ATP6AP2, THY1, ADRA2B, FFAR4, LOC102724023, SUCNR1, GLO1, PLIN1, MPO, AKT1, MPRIP, FFAR1, APOA1, CYP7A1, OR10A4, DMD, KLF5, IL22, ANPEP, LPL, EGLN3, ADIPOQ, MAPK8, APOH, GJA5, CXCL8, MSR1, PDGFA, CYP2C9, ECE2, S100A7A, BRINP3, SMAD3, CD274, CYSLTR1, GZMB, SPZ1, LGALS14, SOS1, CACNA1C, P2RX5, NFAT5, CAT, ABCC8, TNFSF4, CD180, INSR, NAGLU, PPP2R2A, ACTRT1, AGT, CXCR2, SREBF2, NTN1, CD19, NOTCH4, FABP3, MSRA, SIRT1, FDPS, WDR1, IL1A, POTEF, RAC2, PC, PRTN3, APOB, TNFRSF11A, SLC40A1, TRIM21, ATN1, PCP4, F11R, AHRR, HOXB9, PCSK9, APOM, CASP9, TAF3, CLDN1, TNFSF13, TUG1, ITGB3, NCF2, DAB2IP, CAMP, NISCH, THBS1, IRF5, MAPK7, SORL1, PROX1, PECAM1, CAV1, BSG, CREG1, VCL, ARHGEF2, CCR7, ORAI1, STRIP2, ADAMTS13, ATP2B1, ITGAL, RBP4, SULT2A1, CD248, DUSP1, AKAP12, NDUFA2, JPH3, SMARCA4, CCR3, GCGR, FBXO3, CHDH, PTPN6, STUB1, LYZ, NEXN, CAD, ABI2, PLB1, IL33R, CXCL16, BRINP1, H4C9, MMP1, IL5, MAP2K7, SNF8, KERA, HGF, ARL6IP1, SCN7A, CD151, ABCA12, TRAT1, MECP2, PNKD, BRD7, DDIT3, GHRHR, FBLN2, GPER1, PRKAR1A, SRI, CSF2, CCL4, CYP2D6, APLN, PATZ1, DOCK4, F5, DHCR24, TTR, ST3GAL4, SRY, MAGI2, CETP, ELOVL6, FUT3, CALR, MMD, CD80, PKM, ATM, TBX18, HNF1A, HSP90AA1, CLIC1, FGF23, SDC1, DKK1, PARP3, SLPI, APOL1, ENHO, CDC42, STAT6, CYP2C8, FNDC5, IRS2, SP6, VCAN, ALDH2, ERN1, IL34, IL6, PRKAB1, EPHA1, GSTT1, SRSF1, FOXP3, CALU, AQP1, BACE1, SCO2, TOR2A, CCN2, HSD11B1, APLNR, CNR2, DLC1, CCR9, GSR, PDE5A, RGS7, NFKB1, F2R, EGF, DNMT3B, CDK5, IRF3, PCSK5, HAVCR2, LGALS3, PCLAF, PLA2G15, MICOS10-NBL1, PDCD5, TCIRG1, CDKAL1, SMN2, CRISP2, TBX20, SOAT1, IFI27, SCG2, TWIST1, DBP, IRAK1, KMT2D, CCDC8, GC, P2RX3, APP, PLA2G10, PAK1, APOBEC1, VKORC1, CLIC4, CD1D, PLA2G2D, EDN1, CCR2, SLIT2, RGS2, RSAD2, PDCD4, F2RL1, TRPV4, SLC52A2, CD68, ALOX5AP, NRG4, SSRP1, GOLGA6A, SETD2, PDE4D, CCL21, MEFV, HSPA5, TNFAIP6, ARHGAP24, BCR, IGF1, SAT1, AOC2, LCN2, GREM1, MMP7, SAA1, DSPP, ADAMTS1, TGFB2, AP2A1, NF1, GPX1, IL19, HLA-B, ENG, NCF1, FBN2, HDAC9, ERCC3, PTPN1, UTRN, GP1BA, SLC39A8, LRP5, HCRT, P2RX7, AKT1S1, CHI3L1, PPARD, JAG1, IL18BP, NR3C2, LDB2, PIEZO1, ABO, TNFSF11, NOD1, MT2A, TRIM13, CD34, GADD45A, FAT1, VEGFA, TP73, ANXA2, IL27RA, LRP8, CPB2, TFPI2, BMAL1, PIK3CB, STAB1, DNAH8, GORASP1, IL17B, PODN, DGAT1, CAST, RPSA, SEPTIN9, CCR5, POU2F3, CCN3, CXADR, BGN, PLPP3, AKT2, BRD8, CCR6, DAG1, CCN5, AKT3, HACD4, FN1, TFAP2A, PRG4, HDAC6, PPIG, CYP2J2, APOE, SLC52A1, LIF, CYP1A1, ATF2, APOC2, USF1, TYMP, TNFRSF12A, RAG1, LTB4R2, OSM, GPIHBP1, PDLIM7, CXCL2, GLI2, LMNA, MST1R, CTSL, LSAMP, MC4R, RGS1, COL15A1, KIT, ICAM1, STIM1, ADM, S100A12, SIRT2, TRAF6, MGLL, CST3, ACAT1, HRH2, GIP, CHIT1, NR1H4, EID1, FAM20C, IL25, SRRM2, CIP2A, GP6, GRN, CCL2, ARHGAP18, S100B, PLA2G4C, ADK, LDLRAP1, FTH1, ATIC, CCL20, H4C6, ACSL1, DNM1L, ACP3, SSBP1, F2, RCBTB1, UBE2Z, FGF1, HPGDS, AMH, CNBP, ADRB2, SST, BCL3, CLEC4E, PF4, ITGA2, CRP, NR1H3, SENP1, BCL2, ITIH4, PTAFR, TNFSF10, CD74, IL17F, CDK9, RPS19, ATF4, UCP2, CCN1, PACS2, ARG1, ITPR2, TFEB, NBEAL2, PROS1, GSK3B, PLAU, ABCC11, TIMP1, P2RX4, NT5E, GGTLC1, BRAP, SMUG1, TPO, HTATIP2, HCAR2, NAT2, TLR7, APOBR, HMGB1, GDF2, AGTR2, CXCL13, SLC2A9, SPP1, LYPLA1, SIRT6, FAP, MTHFD2, CA1, DKK3, IL21, LTA4H, GAS6, PRSS55, INSIG2, ITGAX, ARR3, SCARB1, TEK, ADAM33, TNFRSF1B, GJA1, NPHP1, KCNH4, PRKCA, EPO, HDLBP, FMOD, HEXIM1, LEPR, CISH, PANX1, ITGA5, ACP1, HYLS1, NOD2, CNR1, H4C5, FBN1, LEP, HAMP, AIM2, PLAAT1, CRK, ABCB6, FABP4, SELL, LMNB1, LRRC32, GDF15, NPR3, STEAP4, HILPDA, FLNA, TLR2, DEFB103B, FGF2, IL6ST, PCYT1B, FGF19, MAFB, ZBTB46, TMED7-TICAM2, FCRL6, NBAS, EMP1, SCP2, PSRC1, FAS, EDA, NAA25, ADAMTS5, TCF21, PTPN22, IRS1, EDN3, TERT, LPA, RAPGEF5, CLEC5A, PEBP1, TNFRSF1A, SMPD3, SOCS3, NOS1, METRN, MAP3K10, GSTO1, DLL4, APOA4, CXCL10, ROBO3, IL2RA, KCNH8, DIO2, TNFSF15, SERPING1, CPT2, ARSI, S100A1, ACACA, EZH2, ADAMTS18, MST1, PCOLCE, EGFR, MVP
Column: Table1.xlsx-C0003850-Gene

Paper: PMC11405317
